Paper: PMC12804864
Source: Rummagene, which extracts columns of genes from supplementary tables. Genes are given as human symbols even where the study used another organism, and not in the table's order.

Column: 41598_2025_Article_31573.nxml-Table_1-Gene
Genes (5): MFN2 DLG4 GPX1 SNAP25 GAD1
